Paper: PMC9369208
Gene lists read by software from the paper's tables and supplementary files (Rummagene). Names were converted to human gene symbols, whatever the organism studied; row order is not kept.

Column: ijms-23-08599.nxml--Molecule
Caption: An overview of the influence of various cytokines and transcription factors is given in **Table 1**  Overview of Cytokines and Transcription Factors Relevant for Regulation of PD-L1 ExpressionJAK1JAK2TYK2IRF1IRF9STAT1, STAT2, STAT3PTPN11, PTPN6, PTPRCSOCS1, SOCS2, SOCS3IFNαIFNβIFNγIL-2IL-7IL-10IL-15IL-17IL-18IL-21IL-27TNFLPS
Genes (14): IL10, IL15, IL17A, IL18, IL2, IL27, IL7, IRF1, IRF6, IRF9, JAK1, JAK2, TNF, TYK2
